Paper: PMC11070134
Source: Rummagene, which extracts columns of genes from supplementary tables. Genes are given as human symbols even where the study used another organism, and not in the table's order.

Column: supplementary_materials_hmg_revised_ddae014.docx-11-Unnamed_1
Genes (8): PIEZO2, KIF7, SCGB1D4, STYX, PSMC6, SLC28A3, CCDC154, TICRR

Column: supplementary_materials_hmg_revised_ddae014.docx-12-Locus
Genes (7): BCL11A, SLC28A3, NKAIN2, GRID2, TEX51, DNAI4, FAAP100
